Paper: PMC4502568
Source: Rummagene, which extracts columns of genes from supplementary tables. Genes are given as human symbols even where the study used another organism, and not in the table's order.

Column: v1.xml-Table_1-Genes
Genes (8): BDNF, COMT, DISC1, HTR2A, MAOA, PER3, SLC6A4, VEGFA

Column: v1.xml-Table_2-Genes
Genes (21): ANKK1, AVPR1A, BDNF, COMT, CREB1, DAOA, DISC1, FAAH, GRIK4, HTR1A, HTR2A, HTR3A, KCNK2, MAOA, NPY, NTRK3, RGS2, SLC5A7, SLC6A4, STMN1, TPH2
